Paper: PMC2575619
Source: Rummagene, which extracts columns of genes from supplementary tables. Genes are given as human symbols even where the study used another organism, and not in the table's order.

Column: ar2447.nxml--Receptor
Caption: A total of 60 full-length splice variants, derived from the extracellular domains of the 2**1**  Cloned alternative splice variant mRNAsVEGFR1VEGFR2VEGFR3MetRonTie1Tie2CSF1RKitPDGFRβFGFR1FGFR2FGFR4EPHA1EPHA2EPHB1EPHB4IGFR1DDR1TNFR1βRAGETotal
Genes (13): FLT4 FGFR4 FLT1 CSF1R EPHA2 KDR FGFR2 EPHB1 EPHB4 FCGR1A EPHA1 FGFR1 DDR1
